Gene lists read by software from the paper's tables and supplementary files (Rummagene). Names were converted to human gene symbols, whatever the organism studied; row order is not kept.

Genes (9): IL12B IL1B IL10 IFNG IL5 IL6 IL4 IL2 TNF
Column: v1.xml-TABLE_I-Gene_symbol

Genes (23): IFNB1 INHBA CSF2 FAM3B IL36RN IL2 IL36G IL6 IFNA5 IFNA4 TNFSF13B TNFSF10 IL1B CXCL8 IL12B IFNG IL15 IFNA8 IL7 OAS1 IFNA2 IL19 MX1
Column: v1.xml-TABLE_II-Family

Paper: PMC3924428
